Paper: PMC2716500
Gene lists read by software from the paper's tables and supplementary files (Rummagene). Names were converted to human gene symbols, whatever the organism studied; row order is not kept.

Column: bcr2317-S5.doc-0-Gene
Caption: that were only altered in vivo in MDA-MB-231/sFRP1-expressing tumors. We screened the previously mentioned 1,7**5**  Additional data file 5Word file containing a table that lists genes whose expression was downregulated upon sFRP1 expression only in vivo. List of 106 identified genes shown in Figure 6a. Fold-change refers to expression changes between sFRP1-positive and control tumors. For some genes there are multiple probesets with different values of fold-change  Click here for file
Genes (99): AKIP1, AKT3, AKTIP, ALDH3A2, ALKBH3, ANAPC1, ANTXR1, AP2A2, APEH, ARFGAP2, ARHGAP1, ARHGEF10, ASB1, ASH2L, ATG13, AUP1, B3GNT2, BDNF, BOK, C19orf12, CCL28, CCND1, CELF2, CENPA, COMTD1, CRIM1, DEAF1, DLC1, DNPH1, EIF2B4, EPS8L2, FBXO25, FGF5, GALNT10, GFUS, GPATCH11, GRK6, GSTM4, HOMER3, HRAS, IQGAP1, KBTBD4, KLF11, LEPROTL1, LYPD6, MACIR, MAGEA3, MAGEA6, MAPKAPK3, MFHAS1, MOB1A, MPHOSPH10, MRPL23, MRPL53, MTA3, MVB12A, NAP1L4, NPAS2, NUP98, PAXX, PDLIM5, PEX13, PI4K2B, POLE4, POLR2L, PPP4R3B, PSMC3, PSMD13, PSME4, PTPMT1, PTPN18, RAB1A, RAP2B, RFXANK, RIC8A, RNASEH1, RNF141, RNH1, SAAL1, SAPCD2, SCD, SERTAD2, SETMAR, SGCB, SGK3, SLC25A51, SLC39A4, SLC4A1AP, STOML1, SUMO3, SUSD1, TALDO1, TEX261, TGOLN2, THUMPD3, TIMM10B, TMEM9B, TOLLIP, TSPAN4

Column: bcr2317-S6.doc-0-Gene
Caption: with cultured MDA-MB-231/sFRP1-P1 cells or with cultured control-P1 cells. This resulted in 135 probesets (10**6**)  Additional data file 6Word file containing a table that lists genes whose expression was upregulated upon sFRP1 expression only in vivo. List of 62 identified genes shown in Figure 6b. Fold-change refers to expression changes between sFRP1-positive and control tumors. For some genes there are multiple probesets with different values of fold-change  Click here for file
Genes (53): ABCC3, AIM2, ANK3, APCDD1L, ARHGAP26, B4GALT5, BHLHE41, CASP1, CDKN1A, CDRT4, CLU, CPD, CTSS, CYP2E1, DTX3, ECSCR, FOLR1, FXYD5, GLDN, GPR87, HELZ2, HERC6, HOXB3, IGFBP6, ITGA5, KLHL3, KRT79, LTBP2, MILR1, MMD, MVB12A, OAS2, OBP2A, PAEP, PAN2, PECAM1, PER1, PLAAT4, PRSS1, SERPINA1, SERPINA3, SFRP1, SLC2A10, SLC39A11, SSPN, TAGLN3, TAPBPL, TIAM1, TIE1, TMEM178A, TMPRSS2, TMT1A, WFDC10B
